Paper: PMC13683370 (part 1 of 2)
Gene lists read by software from the paper's tables and supplementary files (Rummagene). Names were converted to human gene symbols, whatever the organism studied; row order is not kept.

Column: 41467_2026_77830_MOESM3_ESM.xlsx-shRNA_sequences_and_primers-Target_protein
Genes (19): SFPQ, TJP2, TUBB3, PUM2, BRD4, PABPC1, PLEC, DDX5, FASN, COPA, FXR1, CTNND1, ARID3A, EIF4G1, DDX21, TMPO, RBM47, YTHDF1, PACSIN2

Column: 41467_2026_77830_MOESM4_ESM.xlsx-ZIKV_M-Alternate_ID; 41467_2026_77830_MOESM15_ESM.xlsx-Figure_5-Unnamed_1; 41467_2026_77830_MOESM15_ESM.xlsx-Figure_5-Unnamed_6
Genes (195): RAE1, CDC5L, THRAP3, SRSF3, RBMX, SEC23IP, TOP2A, SET, SRSF2, KRT1, SNRPD2, HNRNPC, ZCCHC8, CTPS1, EWSR1, NUP35, PELP1, CLTC, SF3B2, HNRNPH3, HNRNPA2B1, MYH9, ARID1A, RPL23, PXN, DAZAP1, NOP56, EIF3A, H2BC12, MDC1, FUS, SRRM2, ACTB, SRSF6, FXR1, ATXN2L, EIF3CL, CSNK2B, RPL24, CAPRIN1, TRIM71, WAC, FAM120A, LIMD1, PSPC1, HSP90AB1, RUVBL1, HSPA9, RBM17, DSP, LSM12, HGS, KRT7, EIF3I, NUFIP2, EPS8L2, P4HA1, PRRC2A, TUBB4B, RTRAF, SFPQ, PCMT1, YWHAB, ACACA, CHERP, CALM2, RUVBL2, NUP93, DHX9, NPM1, PC, AP2B1, GAPDH, CLTA, HNRNPAB, RPLP0, GYS1, KPNB1, HNRNPF, PFKP, AP2M1, EEF1A1, HSPD1, TUBB, KRT8, HSPA8, DDX3X, RAB1A, ERH, HNRNPM, TUBA1C, PABPC1, TUBA1B, UBQLN1, ACTN1, EEF1D, YBX1, DDX1, G3BP1, SQSTM1, LMNB1, SRSF1, PPP1CA, PFKL, SRSF7, YAP1, NUP214, SYNPO, KRT19, UBAP2L, RAB11A, PCBP2, DNAJC10, U2SURP, TFG, AHCYL1, PPP1R13L, HSPA5, ATP5F1A, PKP3, RANBP2, PRKCSH, PHF5A, SUPT5H, HNRNPA3, DYNC1H1, FASN, DNAJA2, AKAP8, TUBB6, FUBP3, PRPF19, FBL, BCLAF1, SMARCC1, POLR2B, HNRNPUL1, EIF3B, SF3B3, HNRNPA0, KHDRBS1, PRRC2B, SF1, P4HB, ARID3A, RBM14, PPM1G, CAD, PRRC2C, HDAC1, ACTL6A, HNRNPH1, TRIM28, BCAS2, MATR3, UBAP2, EIF4A2, TEAD3, NIPBL, PTBP1, KRT18, SAFB, DNAJA1, HNRNPU, FHL2, TUBB2B, EIF3E, XRN2, WDR33, TJP2, PLEC, RBM7, TNPO1, HNRNPK, PCBP1, NONO, GIGYF2, BAG6, HIC2, TRIP6, DDX5, CANX, SLC25A6, KPNA2, YLPM1, TJP1, IQGAP1, PDIA6, RTCB, LAMA5, HNRNPA1, HTRA2, ZFR, MTREX, SF3B1

Column: 41467_2026_77830_MOESM4_ESM.xlsx-CHIKV-MFP-Alternate_ID
Genes (931): POLR2B, NOP56, CNOT1, DBR1, SNRPE, MEF2A, MRPL43, VDAC2, GLYR1, CAD, NIPSNAP2, IKBIP, MYH13, ADD1, KRT75, HNRNPR, PGRMC2, NOLC1, PHF3, LARP4, CHD4, FBN2, MAD1L1, POLRMT, ITGA3, CBX3, CYBC1, SEC24B, POLR2C, PAF1, TRPS1, ARHGEF28, AP1B1, PUSL1, SRPRA, EIF3D, ATXN2L, CFAP36, TASOR2, DDX39B, NKRF, GOSR2, UBR5, KDM3B, SSRP1, NDUFA5, POLR1E, SMARCC2, MCM4, AP2A1, HMG20A, KANSL3, TEX28, SETD2, CHERP, CD44, COQ8B, RPL10, UBQLN2, EPB41L3, MCCC2, EDC4, KDM1A, RTN3, AHSA1, EXOSC2, RPS3, HADHB, PFKL, ZNF45, MLEC, NNT, KMT2C, RCN1, LUZP1, DSG1, NUFIP2, RAB5C, DPY30, SCAF11, PSMC4, HMOX2, LEO1, PKM, RFC4, YWHAQ, APP, AAAS, EIF4ENIF1, EPB41L2, FLNB, NUP98, SHH, ADAR, STOML2, ALDH18A1, COPB1, SUPT5H, SF3A2, AP2M1, PDIA6, FLNC, WDR25, TPP1, BAG6, HDAC2, VIM, HNRNPK, COPG1, LGALS3BP, THRAP3, ALCAM, LAS1L, P4HB, TMED4, H2AC4, DDX21, NLRC5, MTREX, ARID2, NIPSNAP1, LSM12, PDZD11, MKI67, RIF1, SMN1, FKBP8, IDH3A, SYNPO, PSMC6, GPC1, TCOF1, EIF4E2, RYR3, WDR18, TUBB4A, KIF18A, ELAVL1, OCIAD2, JMJD1C, RBM7, TMPO, SNRPD3, ITGB1, GEMIN5, IFT54, TUBA3D, SCRIB, FBL, CEP43, HNRNPM, RAB34, RPL26, EIF3A, UCKL1, RPS9, CCAR2, RHOC, MYO1C, GCN1, RBM39, TOP2B, SF3B2, RPN1, GNAS, SHROOM3, ILK, ASPH, CERS2, CAPRIN1, TRIM33, GLS, NCAPG2, SMC2, KRT9, CSTF3, SNRPD1, IK, FXR2, VWA8, TGFB1, SFPQ, RPS7, LRRC59, UPF1, SLIRP, FUBP3, IFI16, RPL31, LOXL1, EIF2B4, IRF2BPL, EIF4G1, TMX1, H2AZ1, KMT2B, MFAP1, ATP5F1A, G3BP1, NUDC, NOL6, ZNF219, EEF2, SCAF8, H4C1, NUP188, PIGZ, NUP153, DHRS2, RERE, SEC16A, MYL12A, CEP55, PPP1CA, PPP1R10, GLI2, JCAD, PML, SLC25A5, PRSS3, ZNF629, TRIM28, PLEKHA5, LAMB3, PPP1R13L, WDR5, HNRNPL, HSPG2, ZSCAN26, ARID1B, MCRIP1, RPL21, PCBP1, HNRNPU, MYEF2, RTCB, MSH6, ATXN2, RPS10, DECR1, KIAA1210, STAM, TUBA1C, ZMYND8, CENPB, MCM2, FOXK1, ACTN1, DNM1, NOP10, RAB1B, NIPBL, TUBA4A, H1-3, ALDH1B1, MRPS7, FN1, RPS24, PPM1G, TRIO, KIAA1671, BCAS2, NID1, MPHOSPH10, POLR2A, HNRNPA2B1, NES, ZNF638, HNRNPH3, CTPS1, DDX20, GIMAP6, TOP2A, ENY2, PRRC2A, VCP, PSPC1, KIF11, CCDC183, UBA1, YLPM1, SRGAP1, ACTBL2, PABPC4, TAF15, HAUS4, WBP4, FKBP10, WRNIP1, RPS27L, COIL, RPS25, CPSF1, RPL22, SPTAN1, PSMC2, BRD4, RALY, PURB, PPP1R18, PSMC5, NUP133, EWSR1, PPP3CA, SPARC, ZNF316, TUBB8, RCN2, TOR1AIP1, HNRNPA0, MYH10, NCAPG, GIMAP8, LOXL4, CHAMP1, KIF18B, TRRAP, DLG5, RBM33, EIF4A1, RPL13, MRPL19, NUMA1, CAVIN1, HNRNPC, PLOD1, AATF, SPTBN1, VAPB, CREBBP, ZNF503, RAD21, RPS16, SON, GATAD2B, SUFU, PHB1, TNRC6B, SLTM, VARS1, GET3, AMBRA1, UQCRB, METTL21A, TTC7B, HADHA, ACOT9, KRT1, IMPDH2, NDUFS8, TBPL2, PKD1L1, MRPL55, RAB10, ATN1, CIT, LMO7, SDF4, GAPDH, EIF3I, RPS18, CTNNB1, IRF2BP2, FASN, ZYX, KIAA1217, CHCHD3, MEAF6, FDXR, PABPC1, ATP5ME, EXOSC10, PCCA, ZNF326, LMAN1, DHX9, PSMD2, ESYT1, RNF40, KRT18, AHDC1, RUNX1, SNRNP200, SHKBP1, PALLD, PTPN23, UTRN, SEC23IP, KRT73, CTTNBP2NL, LAMTOR1, CYFIP2, HCFC1, ATP5F1C, TUBB4B, WDR87, PSMC1, ZNF462, RBM22, RPS13, SFXN1, RPL39, CTSB, RBFOX2, JUN, CLTA, TBX3, TCF12, UBAP2, HYOU1, TLL2, HSPD1, ZNF318, FBRS, COL7A1, AP2B1, MTHFD2, KHSRP, PLRG1, TUBB, MRPL24, HNRNPH1, ARHGEF40, PCBP2, NCOR2, TASOR, EMD, COX6C, H2BC17, SNW1, CANX, VAPA, ARID1A, RPL38, MGA, THBS1, EPRS1, KANSL1, DDX17, U2SURP, KNOP1, TTC1, RBM25, ERF, NUP107, ANKRD13B, LBR, SNRPB, VDAC1, CEP131, DDOST, PDS5A, CTBP2, TUSC1, CDC42EP1, PELP1, IQCH, APMAP, TRA2B, GTF3C5, H2BC12, RPL12, MTCH2, P3H3, AQR, RPN2, CIP2A, NCKAP1, MRC2, SEC13, NUP85, ABLIM1, ADGRE5, SS18, AP1M1, MRPL11, CLTC, FNDC3B, IL1RAP, SEC24C, RPL27A, CNN3, PUM1, RUVBL2, SUPT16H, SETD1A, PSMD1, PLP2, DDX46, CSPG4, CNOT4, ATP5F1B, RARS1, PPP1CB, PTBP1, LSS, GOLGB1, LMCD1, RUVBL1, RPS29, NPM1, TUBG1, KPNA2, RBM4, IMMT, RPRD2, LIG1, LMNB1, DLG1, PRRC2B, PNN, WNK1, WWTR1, RPL11, NCAPH, MRPS34, RAB13, H3C1, CLPX, SRSF8, LMNB2, NUP54, NTPCR, TTC36, MCM5, ALB, HNRNPA3, THAP5, CCT2, BAX, CRTC2, HSDL2, RPLP0, KRT17, STAU1, ATP1A1, KRT81, DDX50, ADNP, RAB1A, MRPS23, PGAM5, CSTF2T, NUP93, GOLGA2, CTNND1, RPL23, DAZAP1, KRT5, SLC3A2, EEF1G, LRP1, ZNF48, SSBP3, RFC2, PGRMC1, CEP85, PHGDH, COXFA4, ZMIZ1, CDC5L, TUBB2A, ARHGAP36, SAFB, XRN1, PPOX, CENPT, WASF2, PSMC3, LEMD3, MIDEAS, TSLIG3A, TCP1, FLNA, CAMKK2, ACTA2, EZHIP, TJP1, GPRIN3, XRCC5, NUP88, PLEC, RPL9, GPATCH8, NCKAP5, COLGALT1, IDH3B, RPL7, UQCRC1, YWHAG, SND1, ZNF608, MEF2D, SF3A3, CAPZA2, VAT1, KPNB1, CISD2, TPM1, CCT6A, SMARCA4, SF1, RBBP6, RUNX2, LMNA, PC, CCT7, NCOA6, RBM15B, PRAG1, RPL8, AIMP1, INF2, FKRP, STX18, HSPB1, ARHGAP17, SEC22B, CPSF2, NUP205, DPYSL2, MTFR1L, RAB11B, ANKHD1, ATAD2, PLIN3, SF3B3, RHOA, UBTF, EIF3B, BAIAP2, TXNDC5, PRKCSH, ACACA, DIDO1, HUWE1, PHB2, MRPL37, HSPA5, MCM7, HSPA8, PFKP, MIA3, SRPRB, RPS6, OCIAD1, SIPA1L1, DNAAF5, TIMM13, FADS2, HSPA9, RBMS3, RPS4X, MTHFD1L, CTNNA1, CEP44, PYCR1, PPHLN1, NACC1, SRRM2, CALR, BUB3, NCAPD2, ACIN1, SAMD4A, GPC6, HTRA2, POGZ, DNAJA2, RPL24, KRT10, EXOSC4, SSC4D, WDR33, RTF1, CKAP5, HBA1, HSPB8, FTSJ1, DNTTIP1, IQGAP1, MATR3, CDKN2AIP, NONO, AHNAK, CRTC3, KTN1, ERLIN1, TIMM44, TNPO1, RBFOX1, LRRIQ1, SMARCA2, COX6B1, HSP90B1, RAVER1, DCTN1, SNRNP70, SEPTIN9, MTHFD1, IQCJ, IGF2BP2, TUBB2B, SMARCC1, CCT3, RBM14, STAM2, NUP214, PRPF6, PRDX1, ZMYM3, SDF2L1, LRPPRC, CHRAC1, CREB5, UBAP2L, UGGT1, IL18, HSD17B4, ANXA2, WTAP, LTBP4, UBL4A, PDZD2, TUBB3, WDR12, ILF2, KRT2, SALL2, RNPS1, SSR4, EP300, DDX18, DNAJB11, NRAS, PDIA3, GALNT2, UBXN4, NUP35, HSP90AB1, NOP58, SMC1A, PCF11, ACTB, HSP90AA1, SRSF5, TPD52L2, CRYAB, ZNF768, DNAJA3, TRMT10C, IARS1, DNAJA1, TNS1, P4HA2, MAGEA8, BCLAF1, RPS11, ZZZ3, NXF1, TCF20, PDS5B, KIF5B, ACSL3, DCAF1, KHDRBS1, MDC1, UBQLN4, XTBD1, BOP1, STRN3, HSPA1B, ACTR1B, PCMT1, MOGS, SORBS1, RPS27A, TUBB6, DNAJC19, RPS3A, SLC25A3, RRBP1, XRN2, COPA, CSTF1, TARDBP, UQCRC2, TLN1, CLEC11A, GNB2, SEC31A, GIGYF2, SIRT5, SCAMP3, ITIH3, TCF4, MRPS11, RNF20, SRRT, DHX15, PLD4, MYH9, MCCC1, ZNF592, PDP1, SNRPD2, GPX8, CPSF7, CAP1, CYB5R3, EEF1D, CKAP4, TGM6, DDB1, KIF20B, RBM17, MRPL17, SCCPDH, WIZ, ARHGEF17, SDF2, MSH2, EEF1A1, ATP5PD, KRT8, NOTCH2, ADGRF5, RECQL4, DYNC1H1, SH3GLB1, HNRNPA1, PRRC2C, LIMCH1, GANAB, ZNF574, HIP1, NFYC, NECTIN2, TFRC, AUTS2, CATSPERQ, TUFM, ADH4, ZCCHC8, RIOX1, CCDC14, ZFR, RPL17-C18orf32, ITGA9, XPO1, MBD3, SNTB2, GLG1, RBMX, RAE1, ECM1, FAM120A, YAP1, AHCTF1, NFKB2, ROGDI, PRPF19, RANBP2, RAB7A, SF3B1, MTA2, ANLN, IRS1, SYNE2, XRCC6, PBRM1, DDX5, PLA2G6, PARD3, H2BC11, BCL9L, KMT2A, ARHGEF2, DDX52, ING5, AJUBA, TFG, EIF3E, HRNR, RPS14, WAC, HGS, CISD3, RPS23, MAGED2, RAN, BRK1, DDX3X, P4HA1, SPTB, RING1, DNAJC10, POTED, ZNF687, CDC42BPB, RPS19, MCM3, SERPINH1, OAT, PDCD11, LIMD1, NDUFA6, MCM6, HNRNPF, DCTN2, SBK2, GTF3C1, KIDINS220, GCDH, AKAP8L, MISP, NUP155, SNX6, AKAP8, MAGEC1, LOC102724159, AHCYL1, CCN1, SDHA, ANKMY2, TRAP1, PCCB, CCT8, HELZ2, HNRNPUL1, DYNC1I2

Column: 41467_2026_77830_MOESM5_ESM.xlsx-ZIKV-ZIKV-MFP_JEG3_776
Genes (772): THOC6, CAP1, SNRPF, TIAL1, PRDX3, EIF3CL, BAG3, HNRNPH1, RTRAF, CLIC3, EIF4G2, BSG, TENM3, COPB2, IPO5, IPO7, SNRNP70, PAICS, ATP6V1B2, CNOT9, HNRNPK, RBM4, NUP98, MSH2, HYOU1, CCT8, SSRP1, PDIA6, VCP, G6PD, PACSIN2, POLR1C, PAK4, CPVL, RPSA, PCCA, SNRPN, ACLY, POLR2E, SSB, CANX, CELF1, EIF4E, MAT2A, PPM1G, TARDBP, RPL8, RPLP0, DYNLRB1, ARL1, RPL23, SCAF8, TFAP2C, COPG1, SNRPA1, UBAP2, ARF3, U2SURP, GNB2, HGS, CCT7, VARS1, NUDC, THOC5, ERP44, PPP1CA, SEC24C, NOLC1, PGK1, GBA1, PDCD6IP, ITSN1, RAE1, PSMD4, AK2, FIP1L1, TUBB4A, RPA1, GM2A, RAB1A, EIF3H, EXOSC2, PSME3, LMNA, ETF1, RPN2, SMC2, CPNE1, PSMC1, RPS2, RPS9, ABI1, SEC31A, COPS8, FBLN1, PABPN1, WARS1, MCM5, MYL12A, ABCF1, ANXA2, LMNB1, EIF3F, RHOA, CDH1, IMMT, ACACA, CRKL, GLDC, HNRNPF, PSMC6, LONP1, PRPF40A, LCP1, ITGB1, SNRPD3, SNRPD1, DDX46, PFN1, SRP14, HSD17B10, PSMD1, TSLIG3A, CTSA, DDX21, BCL9L, RPS5, DSG2, PDHA1, STRN, PCNA, AP2A2, SRRM2, DDX17, YARS1, FBXO22, AQR, KLC1, PSMC5, MICALL1, NOMO3, CAPRIN1, ACTR1A, RBM25, CCT3, PTBP3, RPS7, SNRNP40, LRP1, DAZAP1, ATP5F1A, AP1B1, SMC4, POLDIP3, PEF1, GNB1, NSUN2, MTHFD2, HSPA1B, SNRPA, DSP, SSR1, ETFA, CNOT2, SON, ARF4, TMED10, PRCC, EIF3D, ATP2A2, LSM14A, TMPO, ACTR3, CCT5, IGF2R, DIABLO, GFPT1, G3BP2, DDB1, MRPS31, STIP1, EIF4G1, AAK1, CPSF2, CPSF1, NUP50, NOL6, CCDC47, ACTN1, NUP93, TCP1, GTF3C4, AHCY, PHB1, RCOR1, ATP5PO, TPD52L2, ZNF207, SNX5, RAB1B, GAPDH, DCXR, RPS14, PC, XRN2, HDLBP, KHDRBS1, SRRT, STT3A, RNF2, FAM120A, TPP1, RAB6A, MMP14, HSP90AB1, RAB18, DHX15, PSMD11, USP10, NUDT21, PCBP2, POLR2B, RBMX, IPO9, RBBP4, SNRPE, PSMD3, MBNL3, NGDN, PAFAH1B2, CCAR1, PPP3CA, ATP1A1, RPA3, FARSA, UBAP2L, IQGAP1, NAP1L1, RPLP1, RBM12, RPS18, RTKN, TIMM13, PSPC1, PRPF19, LAMA1, P3H2, SDF2L1, CBX3, SMU1, RPL22, CCT4, SH3GLB2, PDIA4, AP2M1, UBE2N, XRCC6, CALR, HSPA8, SF3B3, SALL4, ATP5F1C, PRPF38A, CDC42, GNAI3, EIF2S1, POLR2C, TUFM, MTHFD1, CALM3, RPS3, YTHDF2, MCM4, FLNA, NSF, KRT10, SKP1, KIF4A, TOP2A, HNRNPA3, ATP5ME, DNAJC10, RPS3A, TRAP1, S100A10, TUBB4B, VAPB, PHGDH, IDH2, EZR, EXOSC8, NONO, PPP1CB, HNRNPA1, AGPS, HCFC1, GIGYF2, HSDL2, RUVBL2, RBMS1, TMED9, SF3A3, COA7, LMAN2, HSP90AA1, SRI, TNPO1, DDX39A, MBNL2, ENO1, LIN28B, AKAP8, GART, GRPEL1, SDHB, GYS1, PPP2R1A, HSPE1, TRIP11, ERH, SLC2A1, ILF3, ITGB4, SMARCC2, SNX6, ACOT8, VAT1, PABPC1, FSCN1, PCF11, RPS23, P4HA2, ALDH7A1, EGFR, CSE1L, NRAS, YWHAE, NCKAP1, TOR1AIP1, DARS1, PFKP, AP1M1, SEPTIN9, IGF2BP3, PPIP5K2, GTF3C2, DNAJA2, DNAJB11, SYNE2, SEPTIN2, ST13, AP2B1, ATIC, RNH1, ARL6IP5, FMR1, DHTKD1, WDR75, RBM22, BIN1, SF3B4, PELP1, PSMC4, ATP5F1B, TLN1, TFRC, RTN4, ARID3A, PABPC4, GCDH, RAB10, AARS1, PICALM, WTAP, HSPD1, DBT, YWHAH, ACADSB, MYH9, TCERG1, SQSTM1, HDAC1, YWHAZ, PSMD13, PSME2, AIMP1, SMC1A, NOP58, EIF5B, TUBB, PPT1, DLAT, VCL, FAF2, MDH2, RPS13, LAMB1, ERLIN2, STRAP, HADHB, ARCN1, PUF60, LRP2, NCOR2, YWHAQ, CLTC, DDX39B, PSMC3, RPL11, AP2A1, PLAA, NUP155, POLR2L, PCCB, NUP88, HNRNPA0, EDC4, RAN, NCAPH, PUM2, CCAR2, PRPS1, PRDX6, MRPS23, PSMD12, TINAGL1, YLPM1, U2AF1, SLC25A5, SF3B2, CPSF7, MAN2A1, CDK1, HNRNPUL1, MCM3, FBL, ELAVL1, XRCC5, TRIM28, TTC1, SLC7A5, EFTUD2, SERPINH1, RPL38, F11R, EXOSC7, SNAP23, PSME1, SFPQ, YTHDF1, PTBP1, SCFD1, WDR82, CGB1, RANGAP1, UQCRC1, PFDN5, RACK1, EIF4A3, LRRC59, LMAN1, RPS10, RAC1, KARS1, STRN3, AP1M2, PHB2, SRSF11, SMARCA5, CSTF2T, MIA3, SPAG9, RAB5C, EIF2S3, HDAC2, WDR5, SNX2, GOLGB1, SEC23B, PMPCA, SF3A2, CHERP, RPL12, PTMA, CTNNB1, HNRNPR, MCMBP, ACTN4, G3BP1, PCMT1, CSTF1, PSMD2, VDAC2, RAB7A, CTPS1, RARS1, SUCLG1, EEF1B2, GANAB, KIF5B, UBE2D3, CAD, HNRNPM, PSMD10, RANBP2, OGT, ELOC, PRDX1, PSMD7, DNAJC3, VPS37C, EEF2, LAMC1, DHX9, SEMA4C, SLC2A3, RPS4X, LAMB2, TRRAP, MCM2, CCT2, EIF4A1, VDAC1, PFKL, GLS, P4HA1, UPF1, EIF5A2, TUBB6, PSMD6, IMPDH2, MTREX, SND1, LSM12, MCCC1, RAF1, ANXA5, CHAMP1, BAG6, PLEC, ARHGEF7, NIBAN2, NUP188, BCAP31, ANXA7, ALDOA, ALDH18A1, SDF2, VAPA, HSD17B4, HNRNPA2B1, RBPMS, GRHL1, TFG, ATP6V1A, LDHA, CRTC3, IARS1, RPL28, SUB1, OS9, LARS1, EXOSC4, USP15, H2AZ2, MATR3, FECH, EIF3B, CLPX, QKI, HNRNPL, NACA, LMNB2, HSPB8, EPPK1, HSPA5, ALPG, PGAM1, SPTBN1, MCM6, SARS1, RPL9, FXR1, ATP1B3, TUBG1, STAM, SHMT2, MIF, DNAJA1, SNRPC, HNRNPC, PRMT5, CSTF3, COPB1, KDM1A, NSDHL, TIA1, SEC22B, NFYC, GPI, AP3M1, SEPTIN7, SEPTIN11, AGRN, NUP54, EIF3E, CDC5L, PALLD, RAB2A, LARP4, ADRM1, TGOLN2, BCAS2, PDHB, NLRP2, BRCC3, KIAA1217, LYPLA2, MT-CO2, RBBP7, STOML2, WDR43, HSP90B1, SNRNP200, SEC61B, PSMC2, MOGS, RBM39, NUP35, COPZ1, FUBP3, SMC3, RUVBL1, RAVER1, FLNB, WDR18, PPIB, CSNK2B, HSPG2, DYNC1H1, TSLIG3B, CAPZA1, RPS15, LRPPRC, TNPO3, JUP, PRSS8, PCBP1, DDOST, SAR1A, PRRC1, RBM14, HNRNPU, DDX6, MCM7, CIAO2B, DIAPH1, BUB3, GET3, SUGT1, SNRPD2, PKP3, HNRNPH2, NUP214, PRDX2, PRPF8, SEH1L, PTGES3, HSPA9, EIF3G, RPN1, RPL17, DDX19A, SF3B1, ALB, DNM2, PWP2, SNU13, DDX3X, CARM1, U2AF2, KRT18, ACTG1, RAB14, RPL10, EPN1, OGDH, KPNA2, EXOSC6, LAMA5, TUBA1C, POLR2J, MYCBP, PPIL1, LIMD1, SLC3A2, SUPT16H, ETFB, UQCRC2, PGRMC1, EIF2S2, COX4I1, CTNND1, PPIH, CTNNA1, SEC13, CPSF6, PDIA3, UGP2, SMARCC1, HNRNPH3, RBM47, IGF2BP1, PARP1, GSE1, HADHA, AP1G1, NFKB1, TUBA1B, EPS8L2, SNRPG, PPP1R13L, NXF1, CORO1C, ESRP1, ACTA1, PPP2CA, EPRS1, TKT, SMARCE1, EEF1A1, UGGT1, SUPT5H, TJP2, XPO1, DYNLT1, INF2, ATP2B4, RPS15A, SF3A1, RTCB, HUWE1, CACYBP, SF3B6, ACOX1, LDHB, POR, MYH10, PKM, RPS11, PSMD14, FASN, EIF3L, RAB11B, GTF2H2C, AHCYL1, YWHAB, NUP210, DDX1, EPS15L1, SDHA, AKR1B1, DYNLL1, C1QBP, NUMB, AHSA1, DDX5, EIF4B, CHD4, CYFIP1, SELENOF, THOC7

Column: 41467_2026_77830_MOESM5_ESM.xlsx-ZIKV-ZIKV-M_JEG3_136
Genes (135): KRT18, TUBB, ATXN2L, PKP3, RUVBL1, SYNPO, SF3B1, HNRNPK, KRT7, PRRC2C, ZCCHC8, GAPDH, PCBP2, EWSR1, ERH, TUBB2B, XRN2, EEF1A1, DNAJA2, HNRNPA2B1, MATR3, WDR33, CAPRIN1, NIPBL, HNRNPA3, HSPA9, PPP1R13L, FASN, TFG, GIGYF2, MYH9, G3BP1, TRIM28, YAP1, UBAP2L, LIMD1, AKAP8, HSPD1, SF1, SF3B3, P4HA1, FAM120A, TUBB6, HSP90AB1, KRT8, RTCB, THRAP3, RTRAF, UBAP2, FHL2, RBMX, PRPF19, PABPC1, ACACA, NUP93, RBM17, DSP, KPNB1, NONO, HTRA2, DDX5, CLTC, HNRNPH1, HSPA8, YLPM1, TUBB4B, PRRC2A, HNRNPM, TUBA1C, DNAJC10, TUBA1B, ATP5F1A, RPL24, SET, PFKL, HNRNPH3, HSPA5, SAFB, PCMT1, FBL, SRSF3, EIF3A, DNAJA1, PC, AHCYL1, BCLAF1, PDIA6, PCBP1, SRSF7, FUBP3, TRIM71, EIF3I, CTPS1, ACTB, HNRNPU, DAZAP1, PRRC2B, SFPQ, SRSF6, DHX9, SQSTM1, NPM1, CSNK2B, RAB11A, SEC23IP, SF3B2, KRT19, TNPO1, U2SURP, HNRNPA1, RAB1A, HNRNPF, MTREX, TOP2A, RBM14, ACTN1, TRIP6, ARID3A, PFKP, AP2M1, AP2B1, EPS8L2, UBQLN1, KPNA2, CAD, GYS1, CHERP, FUS, DDX3X, FXR1, ARID1A, TJP2, RUVBL2, BAG6, SRSF1

Column: 41467_2026_77830_MOESM5_ESM.xlsx-ZIKV-Ooi_et_al_ChIRP-MS_Huh7_466
Genes (461): PA2G4, CPNE1, FADS2, CPSF7, U2SURP, YLPM1, RALY, RPL7A, RPS7, LRRC59, TPR, RBM4, NME1-NME2, MTTP, RNMT, SRRM2, RAB1B, PDIA3, NUCLEOLIN, PURA, TRA2A, EIF5A, FXR2, PDCD6IP, RPL15, ZC3HAV1, PGAM1, RPN1, FMR1, PPIA, LUC7L2, EIF3CL, FLNA, SART1, PDLIM5, NXF1, STRBP, NONO, HSPA1B, RBM12B, HNRNPA1, MYH10, AHCY, SRSF3, RBM47, CDK1, YTHDF2, SRP72, CPSF2, CNOT1, PDIA6, LDHA, VIL1, CSE1L, EIF3D, LIN28B, SAFB, TOP3B, PPP1CA, MAP4, SFPQ, CKAP4, HNRNPH2, UBR4, CANX, STRAP, SMARCA1, AHNAK, ATXN2L, RPS9, EEF2, PDIA4, POLR2B, RPS6, ADAR, DHCR24, UGGT1, PUM1, SMU1, ANXA4, TNPO3, TMEM214, SEC63, AQR, DDX6, EIF4B, HNRNPM, RPS17, RBM12, PPIB, TRAM1, LARP4B, EIF3C, COPB1, EIF4H, ZC3H14, APOB, MAGT1, VCP, IPO5, MCM5, WDR33, PTBP3, USP5, LIG3, DDX42, CTTN, TMPO, RBM14, ZFR, A1CF, KIF5B, EIF3B, CAND1, SEC61B, PRPF6, TRIM71, VARS1, MCM3, PARP1, TNRC6B, ILF3, DHX15, PSPC1, SMC1A, VCL, RBM10, RPS8, HSPH1, EPRS1, PRRC2C, TJP2, RTCB, UBA1, IDH1, DHX29, RPL27, AGO2, USP7, CAPRIN1, TMX2, SLTM, WBP11, RPL7, MCM4, CCT7, YTHDC1, HNRNPL, MCM6, SLC39A7, NCOA5, CHD4, KHSRP, SART3, TIAL1, HNRNPA0, AGL, MATR3, IGF2BP2, EEF1G, ATP1A1, EEF1A1, TLN1, ACSL4, DHCR7, SAFB2, OLA1, CHTOP, RPN2, PURB, GPI, ACAT2, CELF1, ETF1, SRSF2, RAN, PRMT1, SF3B1, SERBP1, DDX1, RPL10A, XRCC6, FNDC3A, LSM14A, CCAR2, EIF3F, UPF1, MOV10, RAB7A, GTF2I, QKI, EZR, SRSF1, PGD, RBM39, SF3B3, RPS3, HDLBP, RBM25, SSB, DHX9, RPS18, SNRPN, EIF4A1, IGF2BP1, GIGYF2, KRT6A, SNRPD1, ZC3H11A, HNRNPUL2, TAF15, HNRNPF, RDX, RUVBL2, SYNCRIP, IGF2BP3, SRP68, TCERG1, PFN1, GANAB, RBMX, HACD3, PUM2, TSLIG3A, HMGB1, PRPF40A, MTREX, HNRNPA2B1, ZC3H4, PUF60, SUGP2, PEG10, TOP2B, RPL8, TUBA1B, DDX46, THRAP3, NAP1L1, LOC102724594, ZNF638, RPS16, NUDT21, MDN1, SURF4, PABPC1, EIF4G2, RPL3, SEC24C, COPG1, RPS10, ATIC, FUBP1, RBM15, ABCF1, RRBP1, SNRNP200, LUC7L3, SEC22B, LRRC47, XRN2, ILF2, RTRAF, SMARCA5, DAZAP1, TUBB2A, EIF2S1, STAU1, UBAP2L, ACSL3, RPL5, SUPT16H, TARDBP, EDC4, MCM2, RPS2, YBX3, ALYREF, ZCCHC3, RPA1, AKAP8L, CLIC1, RPS13, XPO1, RAB1A, FKBP11, CSTF3, USP9X, BCLAF1, HNRNPD, SPATS2L, EIF4A3, MCM7, RPL13, DHX57, DDX17, ATXN2, HNRNPA3, EIF5B, GSPT1, TNPO2, DIS3, SRSF7, HNRNPDL, GDI2, SND1, CSDE1, HNRNPH1, POLR2A, AKAP8, TIA1, KIF1C, EIF3L, RPS3A, PRPF8, YTHDF3, DDX39B, HNRNPAB, SRSF10, G3BP2, HELZ, KHDRBS1, SNRNP70, SUPT5H, RANBP1, HSPA5, SNRPA, SPATS2, GCN1, RPL6, LARP1, PABPC4, ELAVL1, DDX20, MKI67, HNRNPC, KPNB1, ABCE1, MSH6, PNN, RPS6KA3, PABPN1, ACIN1, AARS1, CPSF1, ACLY, RPS19, FXR1, CCAR1, DYNC1H1, RPS14, HNRNPH3, PRRC2A, P4HB, TRIM25, G3BP1, TRIM28, SCFD1, LSM14B, POR, PRDX6, HSPA4, DHX36, PCBP2, RPL4, HNRNPU, GSTP1, HNRNPR, RPL24, DDX23, UBAP2, RAVER1, EIF3G, KPNA2, CTPS1, POLDIP3, TNPO1, HNRNPUL1, EEF1D, RBMS1, FAM120A, DDX3X, LARP4, COPA, RPL21, SSR4, PRPF19, GEMIN5, TKT, SRSF9, ARHGAP5, PRKDC, SRRT, DDX19A, DDX21, WDR1, EFTUD2, EIF3A, RACK1, PTBP1, TRIM56, FEN1, SON, TRA2B, RPS27A, ZC3H7B, NPM1, STT3B, SF1, LSM12, XRCC5, FNDC3B, ANXA6, RBM3, DRG1, PPIL4, SUPT6H, USP39, FIP1L1, CDC5L, FUS, EWSR1, RPL23A, TOP2A, EIF4G1, SRSF6, RBM6, KTN1, CKAP5, SF3B2, HNRNPK, ESYT1, SF3A3, RPL10, STT3A, CPSF6, TUBB4B, NUFIP2, RPSA, DDX5, MYH9, SF3A1, PBXIP1, ZNF326, DDOST, FSCN1, RPL19, SYMPK, HDGF, SEC61A1, FUBP3, U2AF2, YBX1, SMC3, COPB2, RPL26, API5, ASCC3, TOP1, RPS4X, USP10, YTHDC2

Column: 41467_2026_77830_MOESM5_ESM.xlsx-ZIKV-ZIKV_MFP_vs_ZIKV_M_Common_hits_96
Genes (96): RBM14, YLPM1, UBAP2, UBAP2L, TJP2, BAG6, EEF1A1, CAD, FUBP3, ATP5F1A, KPNA2, DNAJA1, RTCB, CHERP, TRIM28, PCMT1, CAPRIN1, ACTN1, NONO, HNRNPH3, TUBB4B, PABPC1, CSNK2B, TUBB6, CTPS1, AP2B1, PDIA6, RUVBL2, RBMX, LIMD1, PCBP2, TUBA1B, DNAJA2, AHCYL1, HNRNPA2B1, FAM120A, EPS8L2, G3BP1, DNAJC10, SF3B3, RUVBL1, GIGYF2, AKAP8, HNRNPH1, CLTC, TOP2A, SF3B2, PFKP, GYS1, TUBB, MTREX, HNRNPM, PKP3, NUP93, ACACA, GAPDH, KRT18, HSP90AB1, DDX3X, FXR1, TNPO1, TUBA1C, SQSTM1, HNRNPA3, PFKL, SFPQ, RAB1A, HNRNPU, HNRNPK, HSPD1, SF3B1, HSPA9, HNRNPF, ERH, HSPA8, DHX9, ARID3A, RTRAF, XRN2, FASN, HSPA5, PC, U2SURP, PRPF19, DSP, MATR3, FBL, DDX5, PPP1R13L, TFG, DAZAP1, AP2M1, MYH9, P4HA1, PCBP1, HNRNPA1
